Paper: PMC7360541
Source: Rummagene, which extracts columns of genes from supplementary tables. Genes are given as human symbols even where the study used another organism, and not in the table's order.

Column: 401_2020_2171_MOESM1_ESM.docx-0-Target
Caption: Supplementary material 1 (DOCX 12717 kb)
Genes (6): SMARCB1 GFAP GAB1 L1CAM TP53 YAP1
